Gene lists read by software from the paper's tables and supplementary files (Rummagene). Names were converted to human gene symbols, whatever the organism studied; row order is not kept.

Genes (260): TMPRSS11B, DMRT1, PRSS27, ZNG1A, SNED1, PRKAR1B, RREB1, NMU, IRF2, HNRNPCL1, CDKN1A, NOTCH1, PLIN5, ERCC2, RGMB, IDH2, RPGR, RB1, EPDR1, ARID1A, KDM6A, FOXA1, DYNC1I1, CD320, LRIG1, CTNNB1, MAP3K1, LMTK1, KDM5C, NOL9, ASXL2, CCDC102A, KRTAP4-5, TAF5, ITGA4, TP53, TGFBR2, SETD2, DSG1, B3GNT6, ALPG, LRP1B, PCDHAC2, ASB16, HECTD2, HSD17B1, FAM9A, ZNF99, BHLHE22, EP300, RINL, EGFR, MPP7, ZNF598, NEFH, TBX3, BAG1, TPO, HRAS, AMDHD1, HHIPL1, KBTBD13, AQP12A, LRP11, BRAF, ERBB2, NUP93, LUZP2, NPM1, FLG, PIK3CA, MS4A2, COL6A5, C1QTNF9, VAV3, BAP1, KNDC1, HLA-A, RASIP1, EIF1AX, PRKAR1A, CSGALNACT2, ZNF628, SMAD4, FAT1, SARM1, CSMD3, LRRN4, CTCF, DNAH12, CHDH, INAVA, MORC4, ZNF517, APC, RGS9BP, LZTR1, RPS27, SCRT1, SPOP, CASP8, HACD1, KEAP1, TRIOBP, SYT8, RTL3, DLEU7, ASPDH, PAQR4, ZAR1, CBFB, DSPP, TMEM200C, ATRX, B2M, ATXN1, TENT5A, GPRIN2, DYNC2I2, MYB, THEMIS, MUC6, OPRD1, MUC2, PEDS1, H3C2, NRAS, AJUBA, PTEN, VHL, CLIC6, ARID5B, KCTD3, COL11A1, IDUA, TCHHL1, PIK3R1, THEM5, C14orf180, NOP53, GBA3, PBRM1, MUC7, DMKN, SKI, ZFPM1, EPHA2, PPP2R1A, NCOR1, CIC, STAG2, COQ2, STK11, FANK1, ZC3H12D, NOM1, SF3B1, CCND1, ZFP36L1, SEMA5B, NOXA1, HES3, CAPZA3, AVL9, ADAD2, PCDHGC5, RNF149, NF1, FAM86B1, TSC22D2, ZNF750, MAL2, WHR1, RIT1, ASB10, LACTB, JMJD4, KIDINS220, UQCRFS1, IRX3, KRAS, ADAMTS5, RNF39, TOR3A, FZD1, CDH1, APOE, CBY2, SMARCA4, KCNK17, MYDGF, CCN2, GPR141, GATA3, ZNF285, KANK3, IDH1, FPGS, FGFR2, GLTPD2, HTRA2, TMEM216, MYH9, RIMS2, ATOH8, FLT3, RUNX1, LTBP1, PANK2, MEN1, TEKTL1, PGM5, OBSCN, RHOA, CDKN1B, GPS2, HNRNPM, PCK1, U2AF1, DOK7, FUBP1, NFE2L2, DNMT3A, FOXQ1, NSD1, CMTR2, NPTX1, NOTCH2, FBXW7, ATP9B, MAP2K4, FGFR3, RBM10, ABTB3, CREBZF, SIX6, PRCP, ELF5, PPP6C, MUC5B, PDCD6, ATP6V0E2, TNIP2, KMT2C, CHD4, LENG9, KRTAP5-5, FEZ2, PLPPR2, CLDN23, ADGRG4, THEM4, FAM241A, MAP1S, HRNR, ELF3, MSH3, CDKN2A, NF2, TBL1XR1
Column: supp_gkv1038_nar-02676-x-2015-File008.xls-Table_S3-Unnamed_1
Caption: SUPPLEMENTARY DATA

Paper: PMC4756811
